Paper: PMC6790587
Source: Rummagene, which extracts columns of genes from supplementary tables. Genes are given as human symbols even where the study used another organism, and not in the table's order.

Column: GCC-58-595.nxml--Gene
Caption: oncogenesis. These alterations involved cell cycle and proliferation (ID3, MYC, TP53, RET, DDX3X, TCF3, GAB**1**)  List of acquired somatic mutations detected by whole exome sequencing in the Burkitt lymphoma (BL) cases. Genes are classified by alphabetic orderABCA1ADAMTS15ADGRL1ALOX12BAOC3BMP10BTBD3CASP6CDH19CDK5RAP2CLCA4CNOT11COL4A1DNHD1FAM157BFARSBFOXO1FYBGAB2GFRALGNAI2GOLGA6L3GRIP2HMCN1ID3LMTK3MED29MEMO1MYCNBPF10NPR1PHF21BPIK3CDPPP2R2APPP2R2CPRAMEF22PRIMPOLPTPRZ1RAP1GAPRHOARNF145RSPH10BSEMA3CSIN3ASMARCA4TBC1D4TENM1TLN2TP53TRAPPC8TRPC4TRPM7TUT1USH2AWDR72XIRP2ZNF555ZSWIM2MOXD1IGFN1ADGBANKRD31ANO6ARMC4C11orf74CDC42EP1CICCYBBDNAH14FAM102AIGLL5KIAA0754KRTAP5‐4MCAMMUC20OR4E1PLXNA4RBMX2SPATC1TRDNVGFZFP42
Genes (79): ADGB ZNF555 GNAI2 RAP1GAP GFRAL GAB2 DNHD1 TRDN ZSWIM2 EEIG1 CDC42EP1 RBMX2 RHOA MED29 TBC1D4 IGFN1 LMTK3 CASP6 SMARCA4 CYBB MUC20 CLCA4 PRAMEF22 TRAPPC8 VGF TENM1 CDK5RAP2 ABCA1 MCAM DNAH14 PHF21B CNOT11 MYC GRIP2 ZFP42 IFTAP CDH19 PPP2R2A USH2A ID3 PTPRZ1 HMCN1 FARSB NPR1 SEMA3C PIK3CD FYB1 ALOX12B ODAD2 COL4A1 XIRP2 MEMO1 TUT1 IGLL5 SPATC1 BTBD3 ANKRD31 TRPM7 RSPH10B RNF145 CIC TRPC4 MACF1 BMP10 ANO6 ADAMTS15 PPP2R2C WDR72 OR4E1 SIN3A PRIMPOL NBPF10 PLXNA4 TLN2 TP53 FOXO1 ADGRL1 AOC3 MOXD1

Column: GCC-58-595-s001.docx-1-Gene
Caption: loci with the loss of Y as an additional cytogenetic alteration (Supporting Information Figure **S1A**)  Supporting information  Click here for additional data file
Genes (107): RNF224 RBMY1E CLIC3 PTPN20 EIF1AY TPRN KDM5D RNF208 CDY2A CIC TMEM210 ABCA2 NELFB ZNF280A DAZ3 C8G LCN12 GRIN1 SLC34A3 FBXW5 ZP4 FUT7 CYSRT1 RYR2 TSPY2 PROSER3 MAN1B1 HSPB6 U2AF1L4 TPTE SSNA1 ZNF280B TMEM203 MEGF8 TBL1Y ENTPD2 PCDH11Y HSFY1 CDY2B TMEM145 RBMY1J DPP7 AMELY AJM1 IGFLR1 PAFAH1B3 TSPY8 RBMY1B PRR19 PRAME LRRC26 ZNF526 LIN37 TRAF2 PTGDS TSPY3 UTY EDF1 FAM90A26 RPS4Y2 ERF DAZ4 TOR4A CDY1 OR4F29 MAMDC4 DDX3Y RBMY1A1 PHPT1 SAPCD2 TSPY1 DAZ1 UAP1L1 RPS4Y1 TGIF2LY NDOR1 CNTNAP3 CIMIP2A TMSB4Y STPG3 PPIAL4C USP9Y HSFY2 TSPY4 TSPY10 GSK3A LCNL1 PLD4 CDY1B AHNAK2 NLGN4Y TUBB4B VCY1B RABL6 PAXX RBMY1F NPDC1 IGLL5 NALCN PSENEN VCY ENAH DAZ2 RBMY1D SRY ZFY ANAPC2

Column: GCC-58-595-s001.docx-2-Gene
Caption: loci with the loss of Y as an additional cytogenetic alteration (Supporting Information Figure **S1A**)  Supporting information  Click here for additional data file
Genes (5): PPIAL4C RIMBP3C FAM25G ANXA8L1 GPHRB
